Gene lists read by software from the paper's tables and supplementary files (Rummagene). Names were converted to human gene symbols, whatever the organism studied; row order is not kept.

Genes (25): GSDMB, CRYBG1, PPP1R1B, IGLL5, ALOX15B, LYZ, SUSD2, CD24, PSMD3, PGAP3, NUDT8, S100A7, CDC6, TMEM86A, STARD3, GRB7, S100A9, GLYATL2, ITGB6, SCGB2A1, ORMDL3, CXCL17, MIEN1, PADI2, CLDN8
Column: 41416_2023_2426_MOESM1_ESM.docx-4-Genes
Caption: and the average response of HER2+ classes to anti-HER2 therapy was calculated (Supplementary Table **1A**)  Supplementary Tables

Genes (26): DEFB1, CRISP3, CHST1, ABCC4, SP6, PLA2G2A, LBP, NANOS1, ASRGL1, ABCC3, LCN2, LTB, SRCIN1, AOX1, EGFR, SNPH, TNIK, DIO2, TMPRSS2, BPIFB2, AQP5, CP, GRAMD2A, MAP1B, UGT2B11, MFSD2A
Column: 41416_2023_2426_MOESM1_ESM.docx-4-Genes_1
Caption: and the average response of HER2+ classes to anti-HER2 therapy was calculated (Supplementary Table **1A**)  Supplementary Tables

Genes (53): DEFB1, S100A9, SUSD2, PADI2, CRYBG1, ABCC3, CHST1, CRISP3, EGFR, LTB, PGAP3, LBP, GSDMB, GRAMD2A, IGLL5, TMPRSS2, LYZ, S100A7, SP6, TMEM86A, MAP1B, ITGB6, PPP1R1B, VSIG2, MIEN1, ERBB2, PSMD3, GLYATL2, SRCIN1, CLDN8, PLA2G2A, ORMDL3, CP, STARD3, NANOS1, AOX1, UGT2B11, CXCL17, AQP5, SNPH, CDC6, NUDT8, ALOX15B, MFSD2A, TNIK, ABCC4, ASRGL1, LCN2, SCGB2A1, BPIFB2, CD24, DIO2, GRB7
Column: 41416_2023_2426_MOESM1_ESM.docx-5-Gene
Caption: and the average response of HER2+ classes to anti-HER2 therapy was calculated (Supplementary Table **1A**)  Supplementary Tables

Genes (49): FOLR1, FRAS1, PHLDA1, CCN2, PCDH19, CCDC85A, LDHD, MESP1, DHRS3, FGFBP1, DMKN, GOLGA7, CEL, CYP4B1, SALL4, ACY3, ACOX3, TRIM47, EIF4EBP1, ITGB4, BAMBI, KCNK15, CCNP, GALK1, GDAP1, UCHL1, KLK10, ESR1, JUN, CITED4, ACOT4, UNC13D, HSPB8, PEG10, KRT17, FCRLB, CXCL14, FBXO33, KRT16, ZDHHC11, OSGIN1, FLII, CLDN3, TPRG1, BASP1, EGR1, EXOC7, PCP4, EDN1
Column: 41416_2023_2426_MOESM1_ESM.docx-6-Genes
Caption: and the average response of HER2+ classes to anti-HER2 therapy was calculated (Supplementary Table **1A**)  Supplementary Tables

Genes (56): PGR, CITED1, KDM4B, GTF2F1, MED1, RAD21, TFF1, TNRC6C, ESR1, GREB1, NR5A2, GTF2A2, RUNX1, TLE3, PTGES3, GTF2A1, TNRC6A, MYB, YY1, TBP, MYC, NCOA1, HDAC1, TGFA, EBAG9, NRIP1, SMC3, H2AC6, ZNF217, FOS, USF2, TFF3, FOSB, AR, GPAM, FOXA1, SMC1A, USF1, KAT5, GTF2F2, KPNA2, KAT2B, PRMT1, KCTD6, JUND, TNRC6B, SP1, STAG1, BCL2, KANK1, GATA3, STAG2, JUN, MOV10, KDM1A, NCOA3
Column: 41416_2023_2426_MOESM1_ESM.docx-7-Unnamed_0
Caption: and the average response of HER2+ classes to anti-HER2 therapy was calculated (Supplementary Table **1A**)  Supplementary Tables

Paper: PMC10646129
